Paper: PMC3750387
Source: Rummagene, which extracts columns of genes from supplementary tables. Genes are given as human symbols even where the study used another organism, and not in the table's order.

Column: 1559-0275-10-9.nxml--Proteins_identified
Caption: the ciliary body proteome. A partial list of these proteins is provided in Table **2**  A partial list of novel proteins identified in this studyP4HBGLG1CD47KDELR2NCF2PFN1MDH2CBR1APOA1HSPA5EEF1A1DDAH1C3RAB1A
Genes (48): BDKRB2 NGB CALCA LAMB1 VIM SPP1 ADRA2A SLCO2B1 TGFB3 BMP7 ENO2 OCLN NOS3 KLK1 SH3PXD2B MT-CO2 FBN2 SCNN1G LAMB2 NOS2 SLCO2A1 SLC18A3 FBN1 ECE1 ADAMTSL4 COL18A1 CYGB CA2 TGFB2 DECR1 SCNN1B PDPN BEST2 SLC2A1 COL2A1 AQP1 NOS1 TAC1 TJP1 S100B CYP1B1 TH LYVE1 BDKRB1 CALB2 GDF5 OPRK1 NPY

Column: 1559-0275-10-9.nxml--Gene_symbol
Genes (14): HSPA5 RAB1A PFN1 P4HB KDELR2 EEF1A1 APOA1 DDAH1 CD47 MDH2 CBR1 NCF2 GLG1 C3
